Paper: PMC8790137
Gene lists read by software from the paper's tables and supplementary files (Rummagene). Names were converted to human gene symbols, whatever the organism studied; row order is not kept.

Column: OR-28-847.nxml--Unnamed_0
Caption: **Table 3**  Odds Ratio (OR) and 95% Confidence Interval (CI)* for TRG1 in 95 Patients With Locally Advanced Rectal CancerCutoff†TRG1MLH1GLUT 1Ki-67CA IXCXCR4COX2CXCL12HIF1αVEGFCD44RAD51
Genes (7): CD44, CXCL12, CXCR4, MLH1, MT-CO2, RAD51, VEGFA
